Paper: PMC5908721
Gene lists read by software from the paper's tables and supplementary files (Rummagene). Names were converted to human gene symbols, whatever the organism studied; row order is not kept.

Column: v1.xml-Table_3-HDAC_classes
Genes (6): HDAC2 HDAC3 HDAC5 HDAC7 HDAC8 HDAC9
